Paper: PMC3488567
Source: Rummagene, which extracts columns of genes from supplementary tables. Genes are given as human symbols even where the study used another organism, and not in the table's order.

Column: 1471-2407-12-310-S9.xls-Tabelle1-Unnamed_5
Caption: kb to 5 Mb and encompassing 61 allelic gains and 65 allelic losses (see **Additional file 9: Table S6**)  Additional file 9 Table S6 List of tumor-specific regions (0–5 Mb) and involved genes, identified by SNP experiment  Click here for file
Genes (534): A1CF ABHD3 ABRA ACE ACER2 ACO1 ACRBP ACSM4 ACTA2 ACTR3B ADA2 ADNP AGBL4 AJAP1 AKAP12 AKIRIN1 ALDH7A1 AMN1 ANGPT1 ANK2 AP5Z1 APOB ARF5 ARF6 ARPC5L ARRDC2 ASAH2 ASAH2B ASPH ATF1 ATN1 ATP6V1E1 ATP9A AUTS2 B3GAT2 BAHD1 BARX1 BAZ1A BCAS4 BCKDK BCL2 BCL2L13 BMF BUB1B C12orf57 C1R C1RL C1S C1orf185 CACNA1C CACNA2D1 CACNG6 CAMK4 CAPN3 CAPRIN2 CAPS CATSPER2 CBLN2 CCDC124 CCDC170 CCDC32 CCDC7 CCDC82 CCDC9B CCNDBP1 CCNY CD163 CD163L1 CD2BP2 CD4 CD79B CD80 CDAN1 CDCA3 CDK17 CDKN2C CECR2 CELF2 CFL2 CHAC1 CHD4 CHD7 CHML CHMP1B CHST12 CHST14 CIITA CKMT1A CKMT1B CLDN14 CLEC16A CNTN1 CNTNAP5 COPS7A COTL1 CREM CRISPLD2 CSH1 CSH2 CSHL1 CSTF2T CTXN1 CTXN3 CYB561 DAAM2 DCAF7 DCP2 DCPH1 DCTPP1 DDX42 DENND2A DENND4C DEXI DISP2 DKK1 DLL4 DMRTA2 DNA2 DNAAF2 DNAJC17 DNM1L DPM1 DPRX DYRK1A EFCAB12 EHD4 EIF2AK4 EIF3B ELAVL4 ELK3 ELL ELL3 EMG1 EML5 EPB41L4A EPB42 ERBB4 ERC1 ERN1 ESCO1 ESD ETS1 EVI5L EXD1 FABP5 FAF1 FAM135A FAM177A1 FAM209B FAS FBN2 FBP1 FBP2 FBXL14 FGD4 FGF14 FGFR2 FH FLI1 FLRT2 FLT3 FRMD5 FSCN3 FSIP1 FTO FTSJ3 FUS FUT3 FUT5 FUT6 GALC GANC GAPVD1 GARIN3 GCC1 GCHFR GDF15 GDF7 GH2 GJA9 GNB3 GOLGA1 GPR162 GPR176 GPR65 GREB1L GRIP1 GRM8 H1-8 HAUS2 HAUS6 HAVCR1 HAVCR2 HDHD5 HIVEP2 HMSD HS1BP3 HSPA5 HYPK ICAM2 IFT122 IL12RB1 ING4 INO80 IPO8 IRF2BP2 IRS2 ISOC1 ISYNA1 ITGAL ITGAM ITGBL1 ITK ITPKA IVD JAK2 JMJD7-PLA2G4B JRKL JUND KAT8 KCNAB2 KCNG1 KCNG3 KCNH6 KCNK10 KCNN1 KDSR KIF6 KLHDC1 KLHDC2 KLHL36 KMO KMT2C KNL1 KNSTRN LAG3 LARP7 LCMT2 LDAH LIMD2 LMNB1 LMTK2 LPAR5 LPCAT3 LRCH1 LRFN2 LRR1 LRRC23 LRRC25 LRRC57 LRRC8E LRRK2 LSM4 LTK MAF MAML2 MAP1A MAP2K7 MAP3K3 MAPDA MAPKBP1 MBD4 MBL2 MCC MDM2 MED13L MED7 MEGF10 MFAP1 MGA MGAT2 MIB1 MKRN1 MLF2 MLLT10 MMD2 MOCS1 MOCS3 MROH8 MRTFB MTA3 MTAP MTHFD1L MTRF1L MYCBP MYL11 MYO16 NDUFA11 NDUFAF1 NDUFB6 NDUFS5 NEBL NEMF NFKBIA NLRP12 NNMT NOA1 NPHP4 NPR3 NR5A2 NREP NRG1 NUSAP1 NUTM2F OIP5 OLFM4 OPN3 OXR1 P3H3 PAG1 PAK6 PAPOLB PARD6G PAX4 PDIA3 PECAM1 PEX5 PGBD2 PGPEP1 PHAX PHB2 PHKG2 PHLPP1 PIGN PIGP PKD1L3 PKP2 PLA2G4B PLA2G4D PLA2G4E PLA2G4F PLCB2 PLEKHG1 PLIN2 PLXDC2 PLXND1 PMS1 POLE2 POLR2B PPIF PPIP5K1 PPP1R14D PPP2R3C PPP6C PRDM1 PRDM14 PRKCH PRKG1 PRORP PRR29 PRRC1 PRSS36 PRSS53 PRSS8 PSMA6 PSMC5 PTGR3 PTMS PTPN1 PTPN21 PTPN6 PTPRD PUM2 PYCARD PYDC1 RAB19 RABEPK RAD51 RAD51B RAD52 RANBP3 RAP2B RBAK RBBP4 RBL1 RBL2 REDIC1 RELCH REST REV3L RFX2 RGS17 RHBDL2 RHOV RIGI RIPOR3 RMDN3 RMND1 RND3 RNF40 ROCK1 RPAP1 RPGRIP1L RPL36AL RPS29 RPS6 RPUSD2 RRAGC RTF1 RUBCNL RUFY2 RUNX1 SALL4 SAMHD1 SCAI SDC1 SDHAF4 SEMA5A SEMA6A SEPHS2 SEPTIN1 SERF2 SERINC4 SERPINB12 SERPINB13 SERPINB5 SERPINB7 SERPINB8 SETD4 SGCD SGMS1 SIM2 SKIDA1 SLC12A2 SLC25A16 SLC27A6 SLC2A13 SLC37A3 SLC71A2 SLCO5A1 SMAD2 SMAD3 SMAP1 SMARCD2 SNAP23 SNAPC2 SND1 SNRPD1 SNRPN SNURF SNX6 SNX8 SPATA7 SPINK2 SPINT1 SPMIP10 SPSB2 SPTBN5 SPTSSA SRP14 SRP54 SSBP4 STARD4 STRADA STRC STX1B STX4 SYNC TACO1 TAF1L TANC2 TBC1D10B TEAD4 TET1 TEX2 TFAP2C TGM5 TGM7 THBS1 TIMD4 TIMM44 TMCC1 TMEM215 TMEM62 TMEM87A TNFRSF11A TOPORS TOX TP53BP1 TPI1 TRAF3IP2 TRIM72 TSHZ1 TSLIG1 TTBK2 TTC3 TTC8 TUBGCP4 TULP3 TYRO3 UBR1 USP10 USP5 USP6NL VKORC1 VMAC VPS18 VPS26C VPS39 VPS4B VWA5A WDR64 WDR76 WIPI2 WWOX XRCC2 YARS2 ZBTB16 ZBTB2 ZBTB8A ZC3H14 ZCCHC2 ZCCHC24 ZDHHC7 ZFP64 ZFPM2 ZFYVE19 ZGRF1 ZNF106 ZNF169 ZNF331 ZNF384 ZNF48 ZNF646 ZNF668 ZNF689 ZNF704 ZNF747 ZNF764 ZNF768 ZNF771 ZNF785 ZNF800 ZSCAN29

Column: 1471-2407-12-310-S6.xls-Tabelle1-Unnamed_1
Caption: expressed in A but not in C (16.0 – 4.2 fold change) (Figure 2C; **Additional file 6: Table S4**)  Additional file 6 Table S4 List of top 23 genes with expression value, distinguishing RCC tumors of group A from group C  Click here for file
Genes (21): APOLD1 ARHGEF15 CCND1 CDH5 DOCK9 EDN1 FA2H KCNN3 KDR KIF2C KLF2 MMP7 MMRN2 NOTCH4 PLVAP RARRES1 RGS5 SLC6A3 SPRY1 SPRY4 TIE1

Column: 1471-2407-12-310-S3.xls-Tabelle1-Unnamed_1
Caption: “Inflammation”; pink – “Wnt”; orange – “Angiogenesis” and light blue – “Integrin” (see also **Additional file 3: Table S2**)  Additional file 3 Table S2List of clusters and containing genes, picked from separate "pathway clusterings" to be combined into one matrix  Click here for file
Genes (24): BIRC5 EFNB2 FGF2 FZD2 JAG2 KDR MAPK6 MAPK9 NOTCH3 NOTCH4 NRAS PDGFD PDGFRB PIK3C2B PIK3R3 PRKD3 PTPRB RASA1 RHOA RHOB RHOC SPHK1 TCF7L1 TEK

Column: 1471-2407-12-310-S3.xls-Tabelle1-Unnamed_3
Genes (24): ARPC3 ARPC5 ASPM EMC7 GNG10 GNG12 GNG5 GRK1 GRK5 JUN JUNB NFATC4 NFKB1 NRAS PAK2 PLCB1 PLCB4 RAC1 RGS20 RHOA RHOB RHOC SRP72 VWF

Column: 1471-2407-12-310-S3.xls-Tabelle1-Unnamed_5
Genes (23): ARF1 ARF4 ARHGAP10 ARL1 ARPC1A BRAF CAV1 COL18A1 ENAH FYN ITGAE ITGAL ITGB7 LAMB2 MAP3K19 NRAS PIK3C2B PIK3CG PIK3R3 RAPGEF1 RHOA SOS2 TRIM23

Column: 1471-2407-12-310-S3.xls-Tabelle1-Unnamed_7
Genes (21): CCND1 CDH13 CDH5 CTBP2 CTNNA1 CTNNAL1 FAT4 GNG10 GNG12 HELLS HOXC4 HOXC6 PCDH12 PCDH17 PLCB1 PLCB4 PPP2CA PPP2CB SIAH1 SMARCC2 TCF7L1

Column: 1471-2407-12-310-S5.xls-Tabelle1-Unnamed_1
Caption: abundant in B but decreased in A/C (14.4 – 5.2 fold change) (Figure 2B; **Additional file 5: Table S3**)  Additional file 5 Table S3 List of top 48 genes with expression values, specific for RCC tumors of group B, relative to A and C  Click here for file
Genes (34): ANKRD12 ANKRD36B BRD2 CRK CYP3A5 GNB5 GPATCH8 GYG1 HNRNPL HSP90AB1 ITFG1 LAPTM4B MCTS1 MRPS28 MSH6 MTFR1 NKTR PAX8 PDE4C PICALM PNISR PNPLA4 PRRC2C PTPRO RBM25 RPF1 SLC35E1 SMARCA4 SRRM2 TCF25 TSPAN3 URI1 VAMP3 ZNF160
